Paper: PMC11225302
Gene lists read by software from the paper's tables and supplementary files (Rummagene). Names were converted to human gene symbols, whatever the organism studied; row order is not kept.

Column: 40001_2024_1948_MOESM1_ESM.docx-1-Markers
Genes (5): ACTA2 C1QA CD3D DCN KRT19

Column: 40001_2024_1948_MOESM1_ESM.docx-1-Unnamed_2
Genes (5): CD14 CTLA4 KRT18 LUM RGS5

Column: 40001_2024_1948_MOESM1_ESM.docx-1-Unnamed_3
Genes (5): FAP HLA-DQB1 LCN2 MCAM TIGIT

Column: 40001_2024_1948_MOESM1_ESM.docx-2-gene
Genes (132): ADAMTS1 ANKRD12 ANXA4 ARHGDIB ASRGL1 B2M BATF BTG1 CACYBP CALD1 CCND2 CD2 CD247 CD3D CD48 CD52 CD53 CD69 CD96 CENPF CFB CLDN3 CLDN4 CLEC2B CLEC2D CLU COL1A1 COL1A2 COL3A1 COL4A1 CORO1A CP CREM CRYAB CTLA4 CXCL1 CXCL2 CXCR4 CYTIP DCN DNAJB1 DOK2 DSP DUSP4 EHF ELF1 ELF3 EPCAM FKBP11 FN1 FOLR1 GATA3 GMFG GNLY GPX3 GSTP1 GZMA GZMB HES1 HLA-A HLA-B HLA-C HLA-F HSPA5 ID2 ID4 IFNG IGFBP7 IL2RG IL32 IL7R ISG20 ITM2A KRT18 KRT19 KRT7 KRT8 LAMB1 LCP1 LEFTY1 LGALS3 LTB MAF MDK MT1E NMU NTS PAX8 PERP PIM2 PTPRC PTPRCAP PTTG1IP RAC2 RBP1 REL RGS1 RGS2 RGS5 RHOH S100A4 SAMSN1 SCGB2A1 SERPING1 SH3BGRL3 SLA SLPI SP110 SPARC SPARCL1 SPINT2 SPP1 SRGN STK17B TACSTD2 TBC1D4 TFPI2 TIMP1 TM4SF1 TNFRSF1B TNFRSF4 TNFSF14 TPM1 TSC22D3 TSPAN1 TSPYL2 TTN VCAN WFDC2 XAF1 XCL1 ZNF331

Column: 40001_2024_1948_MOESM1_ESM.docx-3-gene
Genes (8): ANXA4 CLDN4 CRYAB ELF3 ID2 LEFTY1 TACSTD2 TFPI2
